Paper: PMC8606568
Source: Rummagene, which extracts columns of genes from supplementary tables. Genes are given as human symbols even where the study used another organism, and not in the table's order.

Column: Data_Sheet_1.docx-0-Gene_symbol
Caption: as DECs between tumor and normal tissue: hsa_circ_0005280, hsa_circ_0049192, hsa_circ_0050301, hsa_circ_0061695, hsa_circ_0081069, and hsa_circ_0091994 (**Supplementary Table S5**)  Click here for additional data file
Genes (6): COL1A2, DNMT1, DYRK1A, FLNA, STK39, ZNF257

Column: Data_Sheet_1.docx-2-Gene
Genes (28): ADHFE1, BMPR1B, C1QTNF2, CLDN5, CSMD2, DIRAS1, DYNC1I1, E2F8, FAT3, FBXL7, FGD6, GFRA2, HOXA10, ILDR2, JAM3, KLF9, PDZRN3, PGR, PKIG, PLCXD3, POLQ, SEPTIN11, STIL, STX1A, TMEM26, TUB, VCAN, ZFPM2
